Paper: PMC9314445
Source: Rummagene, which extracts columns of genes from supplementary tables. Genes are given as human symbols even where the study used another organism, and not in the table's order.

Column: 41598_2022_16868_MOESM4_ESM.xlsx-RNAseq-POD_v_DOS-gene_id
Caption: 0.05, LogFC > 1 between POD1 and DOS samples (Fig. 3B). See Supplementary Table **S3**  Supplementary Information 4
Genes (175): SLC29A1, PFKFB3, TSPO, MARCO, CLEC4F, FAM171A1, ADAM9, PLD4, GASK1B, IRAK3, TFEC, CLEC4D, MS4A6A, NAIP, LY96, LTF, CRIP2, GATA2, H2BC5, ETV7, PEAR1, IL18R1, SERPING1, BCL6, CXCR3, DDIAS, SIGLEC1, SLC5A9, LMNB1, SULT1B1, GCA, SNED1, GYG1, RNASE1, IDO1, DSE, MMP9, FAM20A, TDRD9, LTK, SH3PXD2B, ZDHHC19, IL5RA, CST7, SYN2, OAS3, CCR3, VNN1, PLSCR1, DNAAF11, RP2, VSIG4, FLVCR2, KREMEN1, LILRA4, TPPP3, MGAM2, B3GNT5, KYNU, GBP4, TLR5, MTARC1, VCAN, HDC, OSM, KIAA0825, PFKFB2, LRRN1, FGD4, GPR84, LILRA5, ZDHHC20, SOCS3, CYP4F22, CYSTM1, NIBAN2, SLC25A24, SERPINB10, SOX13, GPR141, TMTC1, TENM1, SLC37A3, ASB2, ARG1, RNASE2, S100A12, ASPH, IL18RAP, ORM1, PDSS1, SLC30A1, MORN3, IFIT1, ABCA1, TMT1B, MCEMP1, CDKN1C, MAP2K6, SGMS2, MX1, OSBPL1A, ISG15, RETN, NR4A1, LIN7A, CLC, FCGR1A, ASGR2, SIGLEC8, LIPN, ACSL1, PRSS33, PLA2G4A, ALOX15, FCAR, ACP3, S100A9, TMEM144, GPER1, NSUN7, HP, CLEC5A, S100A8, PROK2, MGST1, ST6GALNAC3, SMPDL3A, MYO7A, SYNPO, ANXA3, SLPI, SYT17, MGAM, GRB10, GPR160, FAR1, ENTPD7, COL5A3, ANKRD50, CYP1B1, CR1, HTRA1, BMX, CARNS1, SERPINB2, CES1, CPNE8, MARCHF1, SLC2A3, TMEM170B, BCAT1, CCR2, CD5, KLHL2, PRUNE2, PLBD1, NRG1, CASP5, CD177, PLA2G7, PTGDR2, ZNF608, CD163, DHRS9, ATP9A, MCTP2, H2BC18, GADD45A, SMPD3, MS4A4A, SAMSN1, HERC5, STAB1, HNMT

Column: 41598_2022_16868_MOESM4_ESM.xlsx-RNAseq-POD_v_DOS-gene_name; 41598_2022_16868_MOESM4_ESM.xlsx-RNAseq-POD_v_DOS-gene_name_1
Caption: 0.05, LogFC > 1 between POD1 and DOS samples (Fig. 3B). See Supplementary Table **S3**  Supplementary Information 4
Genes (174): VNN1, OAS3, SGMS2, LTF, BCL6, HERC5, MS4A6A, LILRA5, SYNPO, RNASE2, ENTPD7, SERPINB10, BMX, ASGR2, HTRA1, METTL9, NSUN7, RETN, SMPDL3A, SLC25A24, H2BC18, ASPH, OSM, MGAM2, ANXA3, CXCR3, DSE, FLVCR2, ACP3, CPNE8, SLC37A3, TSPO, NAIP, IL18RAP, NIBAN2, GPR84, STAB1, SAMSN1, BCAT1, CD163, LIPN, SERPING1, MGAM, PLD4, RNASE1, ZDHHC20, SIGLEC8, TMEM170B, B3GNT5, SOCS3, MMP9, LRRN1, KIAA0825, ADAM9, MAP2K6, ST6GALNAC3, LIN7A, COL5A3, TMTC1, PDSS1, ORM1, CYP4F22, DHRS9, IDO1, ANKRD50, SIGLEC1, LMNB1, SLC30A1, DDIAS, HP, GRB10, CYP1B1, RP2, FAM20A, ISG15, CARNS1, ACSL1, GBP4, CES1, TENM1, GYG1, MYO7A, KLHL2, PRUNE2, PLA2G7, MS4A4A, MCTP2, CLEC4F, GPR160, CYSTM1, SLPI, ARG1, PTGDR2, TPPP3, CCR2, TMEM144, LY96, IFIT1, KREMEN1, SNED1, GASK1B, PFKFB2, ASB2, PFKFB3, ZNF608, MARCO, PLSCR1, CLC, SYN2, PROK2, CASP5, LILRA4, CCR3, FAM171A1, TMT1B, GCA, GPR141, SLC5A9, FCAR, S100A9, CR1, IRAK3, MCEMP1, TLR5, MX1, ALOX15, GPER1, SH3PXD2B, GADD45A, PLBD1, ETV7, IL18R1, FGD4, DNAAF11, NR4A1, NRG1, MGST1, CST7, S100A8, GATA2, ZDHHC19, PRSS33, S100A12, CD5, CRIP2, SLC2A3, CLEC4D, KYNU, SULT1B1, HNMT, SERPINB2, IL5RA, PLA2G4A, LTK, HDC, SOX13, TFEC, CDKN1C, VSIG4, PEAR1, CD177, ABCA1, TDRD9, OSBPL1A, SLC29A1, VCAN, ATP9A, CLEC5A, MORN3, FAR1, H2BC5, SYT17, FCGR1A, SMPD3

Column: 41598_2022_16868_MOESM2_ESM.xlsx-normalized_counts__final-Unnamed_0
Caption: the heat map representation in Fig. 2A. Differential gene expression analyses identified changes in **S1**  Supplementary Information 2
Genes (573): PSMB8, UBE2L3, TRAF6, MIF, TBP, MAP4K1, C8B, NOD2, SELE, LTBR, C6, CYBB, TAGAP, IFNA2, PTK2, SOCS3, IRF8, PAX5, TCF4, LAMP3, FYN, ICOSLG, CRADD, TLR9, AICDA, IFNGR1, CCL2, GBP5, RAF1, CCR2, S1PR1, CXCL11, IKBKE, LTB4R2, C2, MS4A1, IL4R, CD81, C9, DEFB4A, PDCD1, IDO1, NOD1, ALAS1, C8A, G6PD, ICAM4, ITGA4, B3GAT1, LGALS3, TNFSF10, CD209, IFITM1, TGFBR1, CD9, CEACAM6, NFKB1, CCND3, MBL2, CD3D, IL23A, STING1, VTN, BCL2L11, RORC, CD8A, OAZ1, MAPK14, ELP1, MAP4K2, SLC2A1, IL13, MSR1, CD40, XBP1, IL18, ITGAL, HPRT1, IRF7, HLA-B, ITGA5, IRGM, CASP1, PTPN2, PTAFR, DPP4, IL17F, IL21R, EGR2, CXCR3, MCL1, CD48, RAG2, IL7, TRAF5, FN1, NT5E, ITGAE, CD40LG, DEFB103B, TFRC, IL1R2, GBP1, HLA-DMA, HAVCR2, KLRF1, NOTCH1, MAF, HLA-A, PIGR, SLAMF6, TLR5, CAMP, GZMB, NOTCH2, FCER1G, IL2RG, TNFSF8, PDGFRB, ARHGDIB, CSF1, IL3, MALT1, CXCR4, PTPN22, TLR4, PSMB9, TIRAP, B2M, TNFSF4, KLRB1, CD59, CSF2, ITLN1, TP53, CTSS, HLA-DRA, IL18RAP, IL1A, LTB4R, GFI1, CASP10, MASP1, CD274, CXCL9, CD3E, XCL1, CCL15, CCL22, SKI, CD164, IL7R, ICAM1, SELL, LILRA6, CCR6, KLRC1, ZAP70, CLEC4A, LILRB5, IFNG, CCL26, IKZF1, IL19, CDH5, CD2, ITGA2B, C1S, CEBPB, GZMK, CD8B, IL15, CXCL12, CLEC7A, PSMB10, ATM, BTK, PSMB5, MX1, CSF2RB, GPR183, IFNAR1, KIR3DL3, C8G, ZBTB16, CD79A, TLR2, DEFB1, TNFAIP6, CSF1R, TGFBR2, LTA, KLRG1, FOXP3, ZEB1, PTGS2, ITLN2, IL5, CD46, C4BPA, CFD, CCL20, RAG1, CCR7, CCR8, PRKCD, TGFBI, IL6R, CCL7, CCRL2, IKBKG, LILRB2, PPIA, KLRK1, CCL16, CCL3, IL12A, CLU, SELPLG, MRC1, LILRA2, TCF7, APP, TBK1, IFNB1, CCR10, POLR1G, BID, FAS, STAT5A, MR1, MME, ICOS, EOMES, MAPK11, CD276, LILRB3, CD5, IL6, IL36R, CD82, POU2F2, IL2, BLNK, CSF3R, CDKN1A, TNFAIP3, CD4, CCR1, THY1, IL10, CD70, PTPN6, CD163, DUSP4, CD244, KLRC3, IL22, CXCR2, IL17A, NCR1, IRAK1, IFNL1, CX3CR1, CD58, AHR, PLAAT4, CTSC, SYK, TLR3, MASP2, IL23R, CD28, TAPBP, EDNRB, KIT, IL1B, CD36, POLR1B, KIR3DL1, RELA, NFKBIZ, CXCR1, IFNAR2, CLEC6A, BATF3, TNFRSF9, ICAM5, NFATC3, TRAF4, TAP2, ABL1, IL26, FCAR, MYD88, CTSG, SLAMF1, LILRB4, SPP1, CD6, HLA-DPB1, LILRA4, LEF1, IKBKB, NCAM1, IL22RA2, TNFRSF17, BTLA, MAPK1, STAT5B, IRF4, CD1A, HLA-DOB, PLAU, TNFRSF10C, TNFRSF13C, STAT1, HLA-C, PDCD2, CD86, HRAS, KLRD1, NFKBIA, TOLLIP, PECAM1, BCL2, TUBB, VCAM1, HAMP, HLA-DRB1, CD1D, TRAF1, ATG7, TAP1, EGR1, PTGER4, HLA-DQA1, MAP4K4, CD96, FCGRT, PLAUR, NOS2, C7, TGFB1, NFKB2, HLA-DRB3, SERPING1, C3, IRF3, KLRF2, CFH, TNFSF15, CD79B, LITAF, CD7, PLA2G2E, IL2RB, CARD9, MARCO, IRF5, IL33R, TRAF2, TLR1, CD19, CASP8, CD34, IL32, CISH, IL20, KLRG2, AIRE, ITGA6, ITGB1, FCGR2A, SDHA, IFNL2, PSMB7, IL9, LY96, LTF, CD83, CD22, IRAK4, CIITA, HFE, KLRC4, CTNNB1, CD74, CXCL13, SH2D1A, CD80, ATG10, C1QB, CXCR6, LAIR1, CD55, ILF3, MBP, ITGAX, ADA, IL2RA, CR2, TNFSF13B, SRC, TBX21, IL10RA, RELB, RTRAF, ITGAM, TLR7, IFI16, BCL10, TNFRSF14, CFI, IL12B, IL1RAP, TNFRSF1B, CD24, SLAMF7, CD247, KIR3DL2, ATG12, ABCB1, GATA3, PYCARD, BST2, LCP2, C1QA, PPBP, LILRA3, CEACAM1, CLEC4E, ITGB2, CXCL2, TNFSF12, BCAP31, IFIT2, SIGIRR, TNFRSF4, MAPKAPK2, TICAM1, EBI3, MUC1, TYK2, S100A8, NLRP3, IKZF2, STAT4, IL1R1, CMKLR1, ENTPD1, KCNJ2, STAT6, IL18R1, CD160, FCER1A, TNFRSF8, IL4, CCR5, TRAF3, PDCD1LG2, IL16, NFATC2, IFI35, KLRC2, PML, FCGR2B, CD14, CASP3, CX3CL1, BST1, ATG5, IKZF3, CD53, IL27, PSMC2, IL21, CD44, ETS1, S100A9, BAX, CCL4, CCL8, RPL19, IRF1, LILRB1, FADD, XCR1, PPARG, GUSB, HLA-DMB, SMAD3, TNF, HLA-DPA1, CFB, LAG3, CXCL1, TNFSF11, CR1, BATF, DEFB103A, NFIL3, GP1BB, CCL18, CCL24, STAT2, LILRA1, GAPDH, NCF4, PSMD7, LILRA5, CEACAM8, JAK1, POLR2A, GZMA, EEF1G, SOCS1, TIGIT, GNLY, CLEC5A, LIF, TNFRSF13B, CASP2, IL11RA, IL13RA1, GPI, C1QBP, IL17B, FKBP5, CD99, IRAK3, LCK, NFATC1, CCL23, CCL11, CFP, SMAD5, IRAK2, CD27, CXCL8, CHUK, CXCL10, ARG2, IL6ST, ICAM2, PDGFB, BCL6, ICAM3, TAL1, PLA2G2A, IL1RN, ARG1, STAT3, JAK2, CCL5, CCL19, IL12RB1, BCL3, IGF2R, C1R, ATG16L1, CCL13, ABCF1, IFIH1, JAK3, RUNX1, PRF1, CUL9, TNFRSF11A, PRDM1, HLA-DQB1, TLR8, C5

Column: 41598_2022_Article_16868.nxml--Gene_name
Caption: the heat map representation in Fig. 2A. Differential gene expression analyses identified changes in S**1**  Top 20 differentially expressed genes identified by NanoString analyses in PBMCs obtained the day-of-surgery (DOS) and at 24 h after surgery (POD1) from 5 patients undergoing total knee arthroplasty for knee osteoarthritis, with Log2 fold-change > 1.5 and p < 0.05CXCL1S100A8SOCS3S100A9CXCR1TNFRSF10CEGR1CCR1CR1CD163CCR2BCL3IL1RNCXCR2CD14LILRB4IL1R2LILRA5PLAUR
Genes (19): CXCR1, TNFRSF10C, BCL3, CD14, S100A9, CCR2, CXCL1, CCR1, SOCS3, CR1, LILRA5, IL1R2, EGR1, LILRB4, PLAUR, IL1RN, S100A8, CD163, CXCR2
